Paper: PMC9006862
Source: Rummagene, which extracts columns of genes from supplementary tables. Genes are given as human symbols even where the study used another organism, and not in the table's order.

Column: mmc1.docx-0-Primer_name
Caption: Multimedia component 1
Genes (16): PKM ENO1 PGAM2 IDH2 CS LDHA FH PFKFB2 IDH1 LDHB MDH2 PDHX HK2 ALDOA GPI FOXO1
